Gene lists read by software from the paper's tables and supplementary files (Rummagene). Names were converted to human gene symbols, whatever the organism studied; row order is not kept.

Genes (123): CCR3 CXCL17 IL19 IL7R IL5RA IL23A CCL25 IL2RG IL12B IL2RA IL6R IL27RA CXCL11 ICAM4 IL2RB IL5 CCR5 IL36R IL13 IFNW1 IL1RN CXCR1 IL18R1 CCL18 IFNA21 CXCR2 IFNG IFNAR1 CCL28 TNF IL23R IFNGR1 IL20 IL17REL IL21R PIGF IL1R2 ILF3 IL17RB CCL20 CCL22 IL1R1 IFNA4 CXCR6 IFNK IL22 CCR9 CCL5 IL17RA CXCL2 IFNGR2 IL27 CXCR3 IL2 ICAM3 IL1B CCL27 IL17C IL6 IL17RE IL12RB2 CXCL10 IL18 IL22RA1 IL10RA IL3RA CCR1 IFNL1 ILF2 IL17D IL13RA1 IL26 IFNA5 IFNA7 IFNA14 CCR6 IL15RA IL4R IL10 IL17RD IL1RAP ILDR1 CXCR4 ILK IL17A IL17B IL16 ILDR2 IL24 IL11RA IL11 ICAM5 IFNLR1 CXCL8 CCL1 IL34 IFNL3 IL4 IL36A CXCL16 CXCL13 IL7 CXCR5 IL15 IL10RB CCR8 IL6ST CXCL9 IL36G IL37 ICAM1 IL18RAP IL12A IL31RA ICAM2 CCR4 IL12RB1 IL9R IL33R CCR2 IFNB1 CCL24 IL17RC
Column: ppat.1006861.s003.xlsx-Sheet1-S6_Supplmentary_table_3_Differential_inflammatory_transcriptome_in_patient_with_non-malignant_and_ATL_HTLV-1_infection
Caption: of 127 inflammatory transcripts were detected in at least one patient as shown in **S3 Table**  Differential inflammatory transcriptome in patient with non-malignant HTLV-1 infection and ATL.(XLSX)  Click here for additional data file

Paper: PMC5828519
